Source: Rummagene, which extracts columns of genes from supplementary tables. Genes are given as human symbols even where the study used another organism, and not in the table's order.

Genes (7): ABCC3, BLMH, CYP2C8, DHFR, NAT2, RB1, TPMT
Column: v1.xml-Table_2-4

Genes (6): ABCC6, CYP1A1, CYP2D6, ESR1, PPARD, RXRA
Column: v1.xml-Table_2-6

Paper: PMC8978339
